Paper: PMC6557558
Source: Rummagene, which extracts columns of genes from supplementary tables. Genes are given as human symbols even where the study used another organism, and not in the table's order.

Column: kepi-14-02-1581591.nxml--Associated_Gene
Caption: hunting analyses revealed 10 DMR-linked genes with evidence for their involvement in CL/P risk (**Table 3**)  Ten differentially methylated regions that contain at least 2 nearby CpGs and are closely associated with genes implicated in orofacial cleftsMIR140LHX8PRDM16WNT9BPBX1CRISPLD2GSCBMP4EPHB2DHRS3
Genes (22): ABR, ASAP3, BTBD2, CDC7, EHD2, FBXL19, GNB1, GRB2, HOXD1, KMT5B, MROH1, NFKBIZ, RBM4, SCHIP1, SIN3B, SLC38A2, SORT1, SPINT2, TMCC1, WDR36, ZBTB7A, ZNF77

Column: kepi-14-02-1581591.nxml--Nearest_Gene
Genes (9): BMP4, CRISPLD2, DHRS3, EPHB2, GSC, LHX8, PBX1, PRDM16, WNT9B
